Paper: PMC10754019
Source: Rummagene, which extracts columns of genes from supplementary tables. Genes are given as human symbols even where the study used another organism, and not in the table's order.

Column: NIHMS1951865-supplement-Suppl.docx-1-Gene
Caption: characterization and prognostic assessment. The complete list of carriers and genes are in the **Supplemental Appendix**
Genes (18): ACTC1, BAG3, DES, DMD, DSC2, DSG2, DSP, FLNC, LMNA, MYH7, NEXN, PKP2, PLN, RBM20, SCN5A, TNNC1, TNNT2, TTN
